Paper: PMC12787768
Gene lists read by software from the paper's tables and supplementary files (Rummagene). Names were converted to human gene symbols, whatever the organism studied; row order is not kept.

Column: nutrients-18-00073.nxml-Table_A2-Study_IDs
Genes (17): PSMD1, RPS13, RPS15, RPS16, RPS17, RPS18, RPS19, RPS20, RPS21, RPS23, RPS24, RPS25, RPS26, RPS27, RPS28, RPS29, RPS5
